Source: Rummagene, which extracts columns of genes from supplementary tables. Genes are given as human symbols even where the study used another organism, and not in the table's order.

Genes (10): CCL19, CCL5, CCL7, CCL8, CXCL13, CXCL5, CXCR3, IL13, IL4, PF4
Column: v1.xml-Table_1-Unnamed_5

Paper: PMC2668611
